Gene lists read by software from the paper's tables and supplementary files (Rummagene). Names were converted to human gene symbols, whatever the organism studied; row order is not kept.

Genes (138): ACTC1, ADAMTS5, ALPL, ANKRD1, ANKRD13A, ANTXR1, ANXA6, ARL6IP1, ASB5, ATOH8, ATP2B1, BLCAP, CARHSP1, CAV1, CAV2, CAVIN2, CCBE1, CCNG2, CD82, CDC42EP3, CDH15, CDK6, CELF2, CEMIP, CEP112, CFL2, CHN1, CHRNA1, CITED2, CKB, CNN3, CSF1, CSRP2, CTSD, CXXC5, DAB2, DES, DKK3, DST, DYSF, ECM1, EHD1, ELN, ENO3, ERRFI1, FADS3, FBLN2, FILIP1L, FLNC, GNAS, GRAMD2B, GSN, HAS1, HAS2, HTRA1, ID1, ID2, IFITM10, IGF2, IRX3, ISLR, ITGA7, JAM3, JSRP1, JUN, L1CAM, LBH, LFNG, LMO7, LRRC17, LRRFIP1, LUM, MACF1, MAP1A, MAT2A, MCAM, MEST, MICAL1, MRC2, MSI2, MYF5, MYLK, MYOD1, NAP1L1, NCAM1, NDUFC2, NES, NEXN, NUAK1, OLFML3, OXTR, P4HA2, PALLD, PBXIP1, PDLIM3, PEG10, PGF, PKM, PKP1, PLAU, PPP1R14B, PRDX6, PRUNE2, PTTG1IP, RALA, RAPSN, RARRES2, RBM24, RBPJ, RGMB, RHOBTB3, RUNX1, S100A2, SAMD11, SELENOW, SGCA, SGCD, SIK1, SIX1, SKP2, SLC16A3, SLC44A2, STK17B, STK38, SYTL2, TACC1, TGFB2, TNC, TNIP1, TNNT1, TNNT2, TRIM55, TUBA1A, UACA, VAMP5, WNK1, ZFP36L1, ZMAT3
Column: JCSM-17-e70213-s001.xlsx-Suppl_Table_4a-Unnamed_3

Genes (343): AKAP12, ANLN, ANP32E, ARHGAP11A, ARHGAP29, ARPC5L, ASPM, ATAD2, ATAD5, AURKA, AURKB, BARD1, BAZ1B, BIRC2, BIRC3, BIRC5, BRCA1, BRCA2, BRIP1, BRIX1, BTG3, BUB1, BUB1B, BUB3, BZW1, C12orf75, C1orf21, C21orf58, CACYBP, CBX1, CBX3, CBX5, CCDC14, CCDC18, CCDC34, CCDC82, CCN1, CCNA2, CCP110, CCT6A, CDC20, CDC5L, CDC6, CDCA2, CDCA4, CDCA5, CDCA8, CDK1, CDK2, CEBPZ, CENPE, CENPF, CENPH, CENPK, CENPM, CENPN, CENPQ, CENPU, CENPW, CEP128, CEP135, CEP152, CEP295, CEP55, CEP78, CHAF1A, CHEK1, CIP2A, CKAP2, CKAP2L, CKLF, CKS2, CLIC1, CLSPN, CMC2, CMSS1, CNTLN, COX8A, CPAP, CSE1L, CTCF, CTNNAL1, DBF4, DDX39A, DDX46, DEK, DHFR, DIAPH1, DIAPH3, DNAJA1, DNAJC9, DNMT1, DSN1, DTYMK, DUT, E2F7, ECT2, EIF1AX, EIF5, ESCO2, ETS1, EXOSC8, EXOSC9, EZH2, FABP5, FAM111A, FAM111B, FANCI, FBL, FBXO5, FEN1, FGF5, FOSL1, FOXM1, FUS, GADD45B, GGCT, GINS2, GLO1, GMNN, GNPNAT1, GTSE1, H1-0, H1-10, H1-2, H1-4, H1-5, H2AX, H2AZ1, H3-3A, H3-3B, HAT1, HAUS1, HAUS6, HAUS8, HELLS, HHIP, HJURP, HMGB1, HMGB2, HMGN1, HMGN2, HMMR, HNRNPA1, HNRNPA2B1, HNRNPA3, HNRNPAB, HNRNPD, HNRNPDL, HNRNPF, HNRNPR, HNRNPU, HSPD1, HSPE1, IER2, IFT25, IL7R, ILF3, IPO7, ITGB3BP, KHDRBS1, KIF11, KIF14, KIF15, KIF20B, KIF23, KIF2C, KIF4A, KIFC1, KLF2, KLF6, KNL1, KPNA2, KPNB1, LIG1, LMNB1, LMNB2, LMO4, LSM3, LYAR, MAD2L1, MAGOHB, MAP3K20, MCM10, MCM2, MCM3, MCM4, MCM5, MCM6, MCM7, MCM8, MELK, MGME1, MIS18A, MIS18BP1, MKI67, MYBL1, MYH10, NAP1L4, NASP, NCAPD2, NCAPG, NCAPG2, NCAPH, NCEH1, NDC80, NPM1, NSD2, NUCKS1, NUDC, NUF2, NUP107, NUP62, NUSAP1, ORC6, PA2G4, PAICS, PARP1, PARP2, PBK, PCLAF, PCNA, PCNT, PDCD5, PDS5B, PHIP, PLP2, POLD3, POLE3, POLR1G, PPM1G, PRC1, PRKDC, PRR11, PSIP1, PSMC3, PSMC3IP, PTMA, PTTG1, RAB3B, RACGAP1, RAD18, RAD21, RAD23A, RAD51AP1, RAN, RANBP1, RBBP7, RBBP8, RBM17, RBMX, RECQL, RFC3, RIF1, RNASEH2A, RPA3, RPL22L1, RPL23A, RPL35, RPS16, RPS26, RPS7, RRM1, RRM2, RSRC2, SACS, SERBP1, SET, SGO1, SGO2, SHCBP1, SIVA1, SKA1, SKA2, SKA3, SLC25A5, SMC1A, SMC2, SMC3, SMC4, SMCHD1, SNRPB, SNRPD1, SNRPD3, SNRPE, SNRPF, SNRPG, SNX5, SPAG5, SPC25, SPDL1, SRRM1, SRSF3, SRSF7, SSRP1, STIL, STMN1, STOM, SUMO2, SUPT16H, SUZ12, SVIP, SYNE2, TACC3, TCEA1, TCF19, TCHP, TEX30, TFAM, TFDP1, TIMELESS, TK1, TM4SF1, TMPO, TNFRSF12A, TOP2A, TOPBP1, TPM3, TPM4, TPR, TPX2, TRIP13, TTK, TUBA1B, TUBA1C, TUBB4B, TYMS, U2AF1, UBE2C, UBE2I, UBE2T, UCHL5, USP1, UTP11, VIM, VRK1, WBP11, WDHD1, XRCC5, YBX1, YWHAE, ZWILCH, ZWINT
Column: JCSM-17-e70213-s001.xlsx-Suppl_Table_4a-Unnamed_13

Paper: PMC12913704
